Paper: PMC3606589
Source: Rummagene, which extracts columns of genes from supplementary tables. Genes are given as human symbols even where the study used another organism, and not in the table's order.

Column: v1.xml-Table_4-Unnamed_0
Genes (5): CYP27A1 IGF1 IGFBP3 PTH TBXT
